Paper: PMC3312028
Gene lists read by software from the paper's tables and supplementary files (Rummagene). Names were converted to human gene symbols, whatever the organism studied; row order is not kept.

Column: v1.xml-Table_1-Gene
Genes (22): ADRB2, CCKAR, CCL19, CDK14, GALK2, GHSR, GPC6, H3C11, HSPH1, IL18, MUSK, RB1, RBM8A, RCC1, REG1A, RNF19A, RPS6, SF3B2, SLC22A5, TNFRSF21, UQCRB, ZNF225

Column: v1.xml-Table_2-Gene
Genes (8): ETF1, HSPH1, RB1, RCC1, RNF19A, SERPINB13, TNFRSF21, ZNF225
